Source: Rummagene, which extracts columns of genes from supplementary tables. Genes are given as human symbols even where the study used another organism, and not in the table's order.

Genes (8): AFDN APC ERBB2 FBXW7 MAML2 NF1 TET2 TP53
Column: 13046_2022_Article_2554.nxml--GENE
Caption: in the 5’UTR and 3’UTR with an allelic frequency higher than 0.2, we detected 5**1**  Mutations shared among all samplesMAML2NF1ERBB2TP53TET2FBXW7APCAFDN

Genes (71): AFDN AKT1 ALK ATM AXL BAP1 BCOR BRCA1 BRCA2 CDKN2A CEBPA CHEK2 CREBBP CTNNB1 CYLD DCC DNMT3A EGFR EP300 ERBB2 FBXW7 FGFR2 FGFR3 FOXN1 GLI2 HRAS IDH1 IDH2 JAK1 JAK2 JAK3 JPH3 KDM6A KIT KRAS L3MBTL3 MAML2 MEN1 MLH1 MLH3 MT-CO1 MT-CO2 MT-ND5 MYC NF1 NF2 NIPBL NPIPB15 NRAS PAX7 PBRM1 PCLO PIK3CA PIK3R1 PLEKHG4B PPP2R1A PTEN PTPRD RB1 RET ROS1 SDHA SETD2 SF3B1 SMARCA4 STK11 TET1 TET2 TP53 TRRAP XRCC1
Column: 13046_2022_2554_MOESM1_ESM.xlsx-Table_S1-Genes_included_in_the_panel
Caption: DNA was extracted from FFPE tissue of the onset tumor (T), the two relapses (R**1**)  Additional file 1: Table S1. Genes included in the panel. Table S2. Mutations in the ONSET. Table S3. Mutations in the R1. Table S4. Mutations in the R2. Table S5. Mutations in the PDX_R1. Table S6. Mutations in the PDX_R2

Genes (31): AFDN APC ASXL1 ATM BCOR BRCA1 BRCA2 CREBBP DCC DNMT3A ERBB2 FBXW7 FOXN1 GLI2 JPH3 KRAS MAML2 MEN1 NF1 NIPBL PBRM1 PCLO PPP2R1A SDHA SETD2 SMARCA4 STK11 TET1 TET2 TP53 XRCC1
Column: 13046_2022_2554_MOESM1_ESM.xlsx-Table_S2-Mutations_in_the_ONSET

Genes (27): AFDN APC ASXL1 AXL BRCA1 BRCA2 CDKN2A DCC EP300 ERBB2 FBXW7 GLI2 JPH3 KDM6A MAML2 MEN1 MLH3 NF1 PBRM1 PCLO RET SETD2 SF3B1 STK11 TET1 TET2 TP53
Column: 13046_2022_2554_MOESM1_ESM.xlsx-Table_S3-Mutations_in_the_R1

Genes (27): AFDN APC ASXL1 BCOR BRCA1 BRD4 CDKN2A DCC ERBB2 FBXW7 FOXN1 GLI2 JPH3 KDM6A L3MBTL3 MAML2 MEN1 MLH3 NF1 PCLO RET SETD2 STK11 TET1 TET2 TP53 XRCC1
Column: 13046_2022_2554_MOESM1_ESM.xlsx-Table_S4-Mutations_in_the_R2

Genes (22): AFDN APC ASXL1 ATM BCOR BRCA1 BRCA2 CDKN2A DCC ERBB2 FBXW7 JPH3 MAML2 MEN1 MLH3 NF1 RET SETD2 TET1 TET2 TP53 WT1
Column: 13046_2022_2554_MOESM1_ESM.xlsx-Table_S5-Mutations_in_the_PDX_R1

Genes (23): AFDN APC ATM BRCA1 BRCA2 BRD4 CDKN2A EP300 ERBB2 FBXW7 FGFR3 GLI2 JPH3 MAML2 MEN1 NF1 PBRM1 PCLO PIK3R1 STK11 TET1 TET2 TP53
Column: 13046_2022_2554_MOESM1_ESM.xlsx-Table_S6-Mutations_in_the_PDX_R2

Paper: PMC9749328
